Paper: PMC11014727 (part 1 of 2)
Gene lists read by software from the paper's tables and supplementary files (Rummagene). Names were converted to human gene symbols, whatever the organism studied; row order is not kept.

Column: elife-89507-fig3-data1.xlsx-Fig3_scHPF-Unnamed_3
Genes (393): GSDMA, NPAS4, RGS4, LRRN1, KLHDC7A, C20orf203, TBR1, RPP25L, BEST3, PRORP, DNAJC12, FGF18, GAS1, SLC24A3, ARSI, PHLDA2, LHFPL3, PIGR, KRT17, GOLGA6A, ADAMTS6, RND1, PRR5L, MYBBP1A, DLL3, ULBP1, CREG2, EGFR, GOLGA6C, RIIAD1, TGM6, OLIG1, TCEAL5, TOPAZ1, SYT3, ARHGAP29, SOSTDC1, TSLP, CNIH2, CLDN4, CCR1, PTX3, POLR2J3, TAC1, NES, YWHAH, KIF4B, CDKN2B, PHF24, SLC35A3, BUB1, DPF3, INKA2, TFAP2D, OSGIN1, SPAAR, PRDM1, SPRED3, ALDH8A1, PM20D1, E2F2, SLC9A2, SLC22A10, SPSB4, PPP1R3G, PIEZO1, COX7A1, SGO1, HMGA2, KRT19, MEP1B, OSTN, PDYN, MFNG, AREG, PMFBP1, EVPLL, PLET1, NPFFR2, CACNA1B, CAMK2A, DTL, C1QL3, EPAS1, ACVR1, NANOS2, DOK6, TTC9B, TMEM196, KLHL4, PSMB8, SPOCD1, LDLRAD1, ABCF2, TMEM236, SKA1, NRN1, NKD2, SHMT2, PTF1A, ADCYAP1, HPCA, MYBPH, DPRX, MKI67, MAP3K1, NTS, FST, GAD1, IL18R1, SYNDIG1, NQO1, LONRF3, TMEM71, DPH2, G6PD, MMP13, CWH43, TRNP1, GLIS1, CSPG4, C6orf141, KRTAP3-2, TIMD4, C1orf146, MDM2, DEPDC1, LRRC7, OLIG2, CLMP, SLC13A5, KLHDC8A, VEGFC, LIF, ASPM, IL31RA, IARS1, TRAK2, MYOCOS, SMOC2, HPCAL4, HSPA6, ADCY10, TRPC5OS, TGFBR3L, OLFM1, MEDAG, CLEC2B, SMOC1, KCNH1, ANXA8, CALB2, AGTR1, CES5A, UPP1, NOX3, AJAP1, CRYAB, STK32A, GPR22, KCNG3, LRRC73, CASP4, ACOT12, MYOF, ICAM1, CDK6, SULT1C2, KCNA1, SLC22A7, S100A16, CAPN6, GDF15, GABRG2, SLC6A17, ACTA1, DLX5, HJURP, KCNJ12, GLYAT, ATP2C2, ESCO2, GRM4, NPTX2, SLC30A8, HARBI1, GALR1, SLC6A9, KCNE5, PDPN, UNC45B, TMT1B, PRSS12, KIF26A, BUB1B, NCAPG, PCGF1, PTPRU, NSUN5, PLA2G12B, CCDC71, CPHXL, H2BC5, NLRP9, NUTM1, GABRA5, PBK, KIF18A, RAB11FIP1, HES6, LYPD8, CCR7, CDK1, PDGFRA, ILDR2, FXYD7, SERPINE2, ITGA5, KRT75, NR0B1, RAB3A, TNFRSF12A, OR5AU1, MAP3K20, PHYHIP, NPR3, SCN7A, CD28, SPHK1, SIPA1L2, PTGES, HHIP, ANGPT2, PTCH1, KIF18B, AKR1C2, MOG, EPB42, DUSP10, MTMR7, PARP12, GLI1, GLRA2, SEZ6L, ICAM5, TUBB6, MMP10, TRPC7, AQP8, PENK, EXO1, IL17B, TMEM269, ARHGAP9, RASIP1, XPNPEP2, DSCAML1, EFNA5, DOCK10, DOC2B, CDKN2D, EFCAB8, ERVFRD-1, PIK3R2, BCL11B, STEAP4, COL22A1, IQCF1, SPANXN3, STMN1, LEP, IL31, HMOX1, MELK, BDNF, TXNIP, SCML4, TRIM55, MYT1, SHROOM4, NDC80, GRIK2, NEFL, WARS1, BACE2, LY75-CD302, GARIN5A, SACK1G, IFRD2, GNG3, METTL1, IRX1, PLAU, SGPP2, LFNG, FOLR3, CEMIP, POU3F4, GLUD2, POU2F3, HBB, TFCP2L1, NTF3, CYP2C18, CCDC178, OTP, SLC30A2, NRGN, OR4E2, ZNF804B, ADAM12, FCRLB, H4C8, CPXM1, FOSB, MTFR2, BBS5, DLGAP5, FABP3, EEF1A2, STAC, SPC25, PRKCG, FAM209A, MTHFD2, TNN, TMEM38B, TRPM3, SNCG, HS3ST3A1, VWA1, GLCCI1, CES1, MAL2, RBBP8, E2F8, CCBE1, CRYM, ADRA2A, HLX, DLL4, RBP4, COLEC11, GCM1, HS3ST4, METTL18, BEX5, BPI, MYLIP, SLC13A1, HECW1, SERTM1, CA4, CALCB, RRAD, CENPF, HSPE1, NEUROD6, SNCB, TMEM80, C9orf57, CHI3L1, CFAP298, ALKAL2, HHLA1, IPO4, IL5RA, ATP6V0D2, FERMT1, BIRC3, PPP1R3B, CALM3, MMP2, SLC4A7, CNGB1, NPC1L1, IDI2, CDKN2A, CDC25C, NEIL3, IL15RA, RRS1, CAMK2N2, CIROZ, TPH2, HAVCR1, IL1R1, TROAP, NEFM, NPTX1, KYNU, TUNAR, FLNC

Column: elife-89507-fig5-data1.xlsx-Fig5F_qNSC1_upregulated_genes-Unnamed_6
Genes (1160): DLGAP2, GSE1, CPEB3, NDRG1, SLC18B1, MICALL2, AGTPBP1, IGFBP5, TTC7A, PIAS1, SLC25A33, GREB1, HHATL, COL28A1, DPYSL2, CEP350, DNAJB2, NUMB, SMAD3, FUT9, ADCYAP1R1, CHPT1, AKAP8L, COLGALT2, FMNL2, MRO, FADS2, ACSS1, ZEB2, RELL1, MOXD1, LYPD6, APC2, ENO1, ABR, RXRA, SNCG, TMEM47, SLC17A7, BCAS3, RPS6KA2, ZNF423, SUN2, MTMR10, TNS3, GALNT15, PHF21B, GPC1, ZNF621, PARVA, C8orf34, KCTD16, FBXO21, SPEG, SEMA4B, PIP5K1B, TRAK1, SMTN, SELENBP1, OTUD7A, FAM199X, MGST1, PPM1B, GRIN1, OAF, GSN, ADIPOR2, GPM6A, CNTN1, EIF3E, NRBP2, NCAN, GPRC5B, RGS7, ABHD8, FASN, NIN, MKNK2, SLC7A10, USP3, MED12L, MCPH1, MT-ATP6, ITSN1, ZNF451, C2CD2, CAPN2, PKM, PER3, ABI3BP, HERC3, ADHFE1, SLC7A2, FSTL3, NDRG4, PHACTR3, BHLHE40, FDFT1, NTRK2, UTP23, GABRG1, KCNQ3, HCN1, GLUD1, PLXNB1, PCED1B, KLF9, FAM171A1, LPIN3, CTDSPL, TECR, SLC14A1, PNPLA7, PDGFRB, ASTN2, EYA1, RALGPS1, CPNE6, RIDA, RYR3, MBP, MSL1, POFUT3, CYP46A1, DSE, GJA1, NKAIN4, TIAM1, ABLIM1, PPIE, TRAF3, UPP2, TRPM3, TTC14, NEB, PRICKLE2, TMEM170B, ATP1B2, MRPL41, MT3, ENTPD2, CCP110, AMER2, DLC1, SNORC, PDXK, KCNE4, TEX15, PGM1, CDR2, TNIK, CYRIA, NBPF19, ZBTB7C, GPS1, RBMS1, MT-ND2, ANKDD1A, SUSD4, PEX5L, ADARB2, MROH8, SPOCK1, ITM2B, ZNF98, KLHL32, DOCK9, GMPR, PCSK5, FOXO1, SLC39A12, SCD5, PRR5, ARHGAP29, CDC14A, HDDC2, PDGFC, PURG, CYP4V2, SOBP, MAP7, RIN2, LENG8, TENT5A, SOX9, CLIP4, SFMBT2, PSMA1, STXBP5L, RASL12, ITM2C, CHST1, TNK2, CFAP70, ANXA4, SLC22A15, SLC6A11, PTPN4, MAN2A1, ASRGL1, PRUNE2, RNF43, ERBB4, RHPN1, EML3, GALNT17, FAIM2, SLC15A2, INPP4B, PFKFB3, AKAP9, ME1, FRYL, CPEB4, PDE3B, CLDN10, NALCN, UBN2, TOM1L2, S100A13, PABPN1, FMN2, CRYL1, TRIP11, S100B, NPL, DIPK1A, MT1E, EPHB1, HIP1R, GPD2, DOCK4, A2ML1, SESN1, SPARCL1, SYNPO2, C1orf21, DTNB, MT-ND3, PSMG4, SLC13A5, SSPN, HHIPL1, TMED8, RALGDS, CALCB, FBXL17, LFNG, TSLIG1, DDAH1, RBL2, GRIN2C, ACSL3, CD38, CEP85L, GAPDH, NKAIN3, DNAJC6, FGF14, ADCY8, C2orf72, PC, DCAF6, HLF, KLHL24, DGKZ, RFTN2, TMEM232, RHOBTB2, HEPACAM, MGLL, PNPLA6, CACNB2, MYH14, ZNF703, ACSBG1, ALDH2, ZDHHC2, WIPF2, RHOBTB3, RHOT1, NIPSNAP2, SAMD12, TMTC2, DLG1, KANTR, AGT, LGR4, PIP4K2A, MYO15B, BTBD8, MT-ND5, FKBP5, PREX1, CST3, ABI1, PEBP4, HACD3, SLC35F3, MSRB3, PDE4DIP, EMX2, BAALC, AKAP7, PCDH9, DPP8, LGI1, METTL24, BCR, KNOP1, COL27A1, MEF2C, FRMPD4, BOC, GRK4, SOX13, ITGA7, RAB34, TNRC6B, KIAA1755, MT-ND4L, ERC2, NPC1, TSPAN7, RNF24, NT5E, AQP4, SREBF1, SYNGR1, ATP5F1C, AKAP1, CSNK1E, SEMA4A, SYT1, FRMD4B, BNIP3, ADRA1A, MMD2, GPSM2, EEF2K, HES5, VAV3, SEMA3B, FAM184A, RHBDL3, NDRG2, EMP1, MMP28, CLYBL, ARFGEF3, KIRREL3, HIVEP1, ZC3H12C, RUNX1T1, SHISA6, GRINA, TMEM220, RERG, PNISR, HILPDA, RAB30, DDX17, MGAT4A, CGNL1, ASPNAT, DRC11, RBMS3, CHST6, E2F3, MT-CYB, CRADD, CTNNA2, AXL, ERI3, EDNRB, CRY2, STARD3, CDHR3, PLP1, SPTAN1, FAM153A, PFKFB2, CD81, FBXO2, TGFB2, CMTM4, FAM217B, BRD10, ADAM12, RAPGEF4, FGFRL1, ABHD2, KDM3A, SLC25A48, GOLGB1, PRDX6, MYBPC1, TXNL4B, COL23A1, GABRA2, TYRO3, NUMA1, BCAR3, PGK1, CYB5B, XAF1, CACHD1, GPR75-ASB3, SERINC5, ZMAT1, KCND3, DAB1, GNG7, SYT9, MINK1, LAMA1, HSDL2, P4HA1, SCARB1, LUC7L3, PCDH15, NFIC, PPARA, DYNLL1, SCAPER, LDHB, CTNNBIP1, SLC39A11, PATJ, RESF1, SYTL4, DTNA, MACROD2, KIF13A, TSHZ1, CA8, PDZRN3, MACF1, ANKH, HDAC7, RNF217, APLF, CSRP1, NCEH1, GRM3, LGI4, GRAMD1C, CADPS2, NR1D1, CDIP1, PPFIA2, HAGHL, GCLC, MT1X, PPP1R12B, PPP1R3C, BSDC1, SLC1A3, MT-CO1, SEPTIN4, RANBP3L, HSPA12A, NSMF, INPPL1, EML6, ENSA, EPHA4, TTLL11, CNTFR, SNTA1, CPM, ASPH, PTPN20, THSD1, CTSF, WNK2, DGKG, RYR1, KLHDC1, TTPA, GOLIM4, LPIN1, VSIR, CAMTA1, CTXND1, KIF1B, MXI1, ARMH4, COTL1, EFNA5, CCDC190, GDAP1, BLTP1, ARHGAP31, LANCL2, TMEM106B, PSD2, SLC25A29, LCNL1, PARD3, CTNND2, PFKP, BBS2, LMOD1, MSANTD4, ARHGAP32, FXYD1, PCTP, MT1F, NWD1, PEX2, TCF7L2, TOB2, COL5A3, SLC6A1, TEF, TPI1, CAMKK1, MAPK11, RAPGEF3, FAM107B, CYBRD1, OPCML, VEGFA, DMD, EPB41L2, SORBS3, DHFR, DYNC1I1, EIF4EBP2, CDKL1, ABCD2, PLPP4, TXNIP, TDRD3, AKT3, RAMP1, HPSE2, CAB39L, ZNF248, EFR3B, FREM2, KIAA1958, WLS, PPP1R1B, KBTBD11, ACADVL, THBS4, PLCB1, CAPS2, ADCY3, MKLN1, TNS2, APCDD1, SGK3, ZFHX3, SORCS2, EGLN3, GAREM2, GPT2, GNA14, NFATC1, NTNG2, CKMT2, B4GALNT4, DNAH7, NCOA7, SEC14L1, RGL3, ZBTB1, BNIP3L, KBTBD12, NPTXR, GPI, PLEKHB1, GPC5, TPD52L1, SEPTIN8, MTUS1, EGLN1, KANK1, SGK1, SIRT5, GABBR1, NR1D2, TMEM245, KCTD13, CADM3, KNDC1, KCTD8, PLCL1, PHLDB1, OLFM2, ZNF273, NME3, GALNT18, CAMK2G, RBPMS, WWC1, PPP1R13B, CHD2, TMTC1, SH3BP2, ESYT2, BICRAL, RASSF4, IFITM3, SIRPA, GPR37L1, FGD4, PXK, WASF3, RNF144B, PDK4, GPBP1L1, ENTPD1, TERF2IP, SASH1, EPHA6, MAPRE3, FBXO7, MBNL2, THSD7A, PLSCR4, SMARCD2, NRG3, FRMPD2, FGD6, MYLK, ECHDC2, RNF182, RAB11FIP2, CHDH, PRDM16, GNAQ, PPP2R2C, ZNF280D, SUFU, IL17D, GRM7, CACNA2D3, USP53, THRB, CTIF, NRG2, ITPKB, ADAMTS17, CD109, DMGDH, FLRT2, MEGF9, SERPINE2, IQCK, TENM2, TBCE, ANKRD9, MAMLD1, MMP24OS, RBBP6, RHBDD2, MAPK4, STXBP6, C3orf70, ADCY2, PTPN9, WDR49, MITF, RALYL, PTGDS, TMEM132C, ATN1, DDIT4, GAS2, CDH20, LHPP, TMEM150C, AMY2B, ADGRG1, SNED1, CLEC16A, ZIC2, IRAG1, LDLRAD4, GOLM2, NFIX, STARD13, NCDN, ATP13A4, VXN, NPFFR1, SORL1, FAM13C, FARP1, SYT11, PTPRJ, LYVE1, APOE, CTNNA3, FGL1, CDH23, EFHD1, DAPK1, WWOX, MT-CO3, LMF1, LEPR, ZNF318, ELF2, FGF2, PURA, MERTK, MTM1, PRNP, DYNC2I1, ATG7, UNC5C, RNPC3, TSPOAP1, PBXIP1, YLPM1, ENOX1, AMOT, EMID1, AIFM3, HEATR4, OXR1, CDK19, PPARGC1A, PYGB, MAL, GAN, PRKX, PLEKHA7, SMOX, NRP1, PADI2, SRRM2, FRMD5, SSX2IP, KCNJ10, ST6GALNAC5, PCDH10, HSF4, KCNMA1, TMEM94, MPRIP, ASB3, HS3ST5, SLC25A18, PIK3IP1, ETNPPL, MKNK1, CLMN, HIF1A, ARHGAP26, TMT1A, RIN3, NFAT5, ACAP3, NEBL, TOGARAM2, SEM1, CDH26, SPTBN1, NUCKS1, EPHX1, RFX2, TESK2, ANK2, RGCC, SCGB2B2, CABLES1, CPEB2, EPB41L1, RAVER2, RHOB, METRN, ARHGEF12, POU2F1, EPS15, GLUL, NR6A1, SLC9C2, FAM171B, TEX2, PCBP3, MAP3K3, PHYHD1, AGL, MED13, NFATC2, ARHGAP24, ARMC2, NTM, KREMEN1, PMP22, BBOX1, LIMK2, PLPP1, GALNT7, EFR3A, ZBTB16, TMOD2, TSC22D4, STXBP5, LMNTD1, CCDC85A, CADM2, JAKMIP3, ADRA1B, GPR155, STPG2, FGFR2, GYS1, ANO8, JAK1, ZFYVE28, CDKL5, GPAM, LMO3, ADD3, GFRA1, AGBL1, PLEKHA6, ITPK1, TF, TMBIM1, HSPB8, TRIL, AQP1, NTRK3, ADGRA3, NEO1, SGCD, PTH1R, ARID1A, JAZF1, ACOT11, PDE1C, BNC2, DAAM2, TTYH1, NRF1, ANK3, DOCK5, GPT, KLF15, CAMK1D, ADI1, BRINP1, DST, PPP4R4, CTSH, NLGN3, CRYBG3, VASN, ZNF680, IL17RB, FAM162A, MAPK10, PHKA1, NUDT3, ZNF721, TTC19, KLF7, PIK3R1, SULT1A1, GFOD1, PRELP, C6orf62, TP53BP2, PDLIM5, RNF144A, CASKIN1, IZUMO4, CCDC171, MT1M, ALDH1A1, ZXDC, MICAL2, ADIRF, SPPL2B, CRB2, MTERF1, HAGH, SLC2A1, TSEN15, BDH1, SSBP3, UACA, ARHGEF26, CAMK2B, ALK, AK4, THRA, MT-CO2, HIF3A, RSRP1, NCK2, SYNE1, WBP2NL, MRAS, CD47, FBLN1, SH3BGRL2, MYO6, CALN1, CCND3, SYCP2L, PAPLN, SNRNP70, TRIM8, ATP1A2, ENTREP1, KIFC2, CDS1, STOX1, MT-ND4, MT-ND1, ZNF804B, RAP1GAP2, SDC2, KCNIP4, NCOA1, PON2, OTUD7B, GRIA2, FAM168A, DNM3, SPOP, GIT1, TRPC1, BAG3, CAMK2N1, PRKCA, LRMDA, GRID1, TJP1, GDPD1, BCKDHB, PDE4D, MKRN3, OSBPL11, ITGAV, CDH11, TMCC2, SAFB2, BCAT2, KATNAL2, CPE, TFDP2, ITGB8, ZSWIM5, TGFBR3, PFKL, CMYA5, EPAS1, PLOD2, PHLPP1, DPP10, FAM107A, MAP3K5, KIAA0319, AGFG2, MYORG, STOM, MEGF10, LCN12, BMPER, LRRC1, ACSS3, WIF1, DCHS2, DKK3, SRCIN1, FGFR3, NME9, CACNA1B, IDS, ZSWIM6, NACC2, MGAM, CHRDL1, JARID2, CRB1, ATP13A5, HMGN3, ACACB, TCAF1, RORB, CCDC92, PPFIA1, PLCH1, NKAIN2, FNBP1, LAMA4, IDH2, ADCY9, COL16A1, SLC48A1, NELL2, GRM1, PIR, SYT17, ELMO2, PIEZO1, ST6GALNAC3, CSDC2, FZD3, CAMK2A, KCNH8, GABRB1, SUGP2, RHOU, CSGALNACT1, ZBED5, NT5DC1, DENND4A, IQSEC2, CRIM1, ZDHHC20, ANKS1B, CPSF7, IQCJ-SCHIP1, PPP2CB, BAZ2A, REPS1, GLI3, ARRB1, BSG, EPS15L1, JAKMIP1, PCDH17, NHERF1, CHSY3, AHCTF1, COL21A1, PLEC, ARSB, ABLIM3, ATG4C, BRINP2, NFATC4, CATSPERT, FOXO3, PAMR1, IL6ST, RGS11, FCHSD2, SLC27A1, HMGCLL1, PDE7B, GRK3, LRP4, PLXNA2, SPON1, ZHX3, NHSL1, AFF1, PITPNC1, CYSTM1, GJB6, KLKB1, SLC1A4, DUT, BCL2, DRC8, CNTNAP3, GRAMD2B, MTSS2, COPS9, TRMT9B, ANO5, ST3GAL5, NDP, RIPOR2, IRF2, SEMA4D, KIAA0930, PALM, PREX2, SDS, NTSR2, ZCCHC24, ENHO, RNF220, KCNA2, MT1G, SLC24A4, KALRN, CALM1, CKB, MTMR1, ABCA2, DCUN1D1, RORA, ALDH7A1, MAGI2, NT5C2, MYO9A, PTCH1, MAT2A, AHNAK, PIGZ, ZNF208, MRPS6, SLC22A5, S100A1, WFS1, ZNRF3, UNC79, DTX1, PKIA, ZNF518A, LSAMP, ZNF782, DDX5, COBL, SFXN5, CDK9, ERRFI1, NOL3, PPP2R5A, RARB, CDK18, MCF2L2, PER1, PCDH7, CDC42EP4, PRRX1, HEPH, SDC4, SCG3, ZIC1, CLSTN2, GAREM1, SLC1A2, SCP2, CC2D2B, PLIN5, KIAA1671, LMTK3, ITGB4, FAP, ARHGEF4, TPCN1, CDH10, TMEM144, ALDH1L1, CGRRF1, KCNN3, TNR, HTRA1, PGCKA1, GANC, EYA2, CYP2J2, ADAMTS10, MT2A, LRRC8A

Column: elife-89507-fig5-data1.xlsx-Fig5F_qNSC1_downregulated_genes-Unnamed_6
Genes (2010): COX5B, CFDP1, SBDS, HSP90B1, ARGLU1, FABP7, IL1RAPL1, TBL1X, STK40, PLCB4, EIF3M, DENND4C, MMP16, CHGB, NUCKS1, MLEC, BACH1, MTHFD2L, SPDYE2, YWHAQ, GNS, ROCK2, WDPCP, SKIC3, SKIL, NSUN2, EPAS1, ATPAF2, ADGRL3, TENT4A, RPS18, PARP11, ARL8B, YTHDF3, PTBP2, CLIP3, ATP6V1C1, GUK1, CERS6, EXPH5, GPAT4, SULF2, ORC3, SRBD1, LRRN3, RPS6, EXOC7, MT3, CHD7, COX6C, PSMG2, CD81, PDE1A, KCTD16, RPLP0, TCF7L1, RALA, MYO5A, ANKFN1, PGAM1, TSHZ2, NUBPL, TOP6BL, SNX3, PANK3, SLC16A7, NARS2, CHST8, PDE2A, COPB2, SLC25A13, EIF2A, NRG1, ATP5PD, MBD2, RPL8, MDN1, PCP4, NONO, NDEL1, PSAP, AASDHPPT, TYW1, IFNAR1, TRIM23, TMSB10, PIKFYVE, GNG3, SEC11C, XRN2, CHCHD3, BCAN, ELL2, LARP4B, TMEM158, KDM5A, NEDD4L, SCG2, CNTFR, POR, PRP4K, RPL41, LRRC9, CRKL, IRAK3, SPIDR, SOAT1, CCDC93, XRCC5, RTN1, ANKRD36B, IER2, THOC1, C2orf69, AP2A2, TM7SF3, TOP1, PMM2, ARPC5, SHISA5, GPR173, ZHX2, PHYHIPL, RTTN, N4BP1, CCK, CNN3, MYH10, SMARCA4, EHMT1, SLC24A3, FRMD4B, EIF4B, DDX24, SLC35F4, CNTN3, FNIP2, TANC2, BEX2, EIF3H, TKT, PDE8A, APBA1, MMS22L, SEMA6D, PDLIM3, DNAJC13, POU3F2, BAZ1A, PRAG1, EPHB2, GNG2, ZNF567, PTPRO, SCCPDH, SMARCAD1, DLG5, CALY, GRB10, ATP5IF1, PRUNE2, ASPHD1, RACK1, TMEM184C, RPL10, ZFPM2, G3BP2, KIF5C, MCRIP1, LPCAT1, NEDD9, ERICH1, CGGBP1, ARHGEF2, CRACD, JMJD1C, YTHDC1, NUFIP2, CALM2, HSP90AA1, CEP95, EXOC1, RPS3A, BICD1, BMS1, XRRA1, RENBP, PURB, SRGAP1, SLIT3, ARIH1, NBPF15, EIF2AK3, SLC22A23, ZDBF2, BLCAP, PODXL2, SREK1, VDAC1, ANKRD11, HMGB2, CTBP2, KCTD3, PACSIN2, UBE2D2, MINDY2, NELL1, EPC2, KIDINS220, PDIA6, CXCL2, ACER3, EGFR, NACC1, ST8SIA4, GPC6, RPL7A, PEBP1, PRKAR1A, SLC16A12, MGST1, HELB, PPP1R15A, MTSS1, LGALS3, LRRTM4, RAC3, RPL13A, MIPEP, HDIP1, IPO5, ARHGEF3, MAPK8IP1, GRN, MAGEH1, OLFM1, PHB1, PCNX4, TPST1, LMO2, HMGXB3, CD9, RBL1, SEC11A, SGSM2, LCOR, DIP2B, CROT, CUL5, RPS9, KIF21B, PRKAR2B, SCG5, WASHC5, NOP58, GAP43, MGAT4C, PLPPR1, DCLK2, GRIA1, DCDC1, TAF1B, TIMM44, APPL1, GNA11, SNX2, CCDC148, SOX2, CFAP47, EIF4G3, GRIK3, TNPO2, PPM1E, ADD2, AP1G1, VPS53, TRIM2, GNAI2, H1-10, AGK, DIO2, GTF2H5, GNPDA1, ANGPT1, NDUFA12, FMR1, RPTOR, SNRPB2, KCNN2, TXNDC16, COL4A2, ARX, PSMD14, HS6ST2, NR4A2, MAPKAP1, DHX34, TRIM44, LRP1, ADAM9, COPG2, RPL18A, CAMK2D, HNRNPR, RIOK3, TPR, PROS1, MPDU1, HES1, CLPTM1, N4BP2, RBM39, CSMD3, BTF3L4, TSHR, YKT6, MORF4L2, RPL27A, CTSA, CNTNAP3B, WASHC4, LRIG3, PLEKHM1, PLSCR1, SRPX, GALNT13, ZC3H7A, RPLP1, NAPA, LUZP2, B4GALT5, PTPRG, EIF1AX, IDH1, SSBP1, COX4I1, SLC8A1, CBX3, TBC1D32, TNRC18, CPNE2, ELAVL4, CCDC88C, RIT2, KIF3B, ATP6AP1, PCCA, SLC7A1, NOP56, RGS6, NDUFA5, YBX1, GAK, MICAL3, PJA2, PHLDA1, RPL14, ATP5F1C, SPATA6, SYP, TBC1D5, ZZEF1, SUCLA2, XPR1, RNF168, REV3L, SPAG1, VGLL4, CBX6, WAC, ASNS, FRY, RPS10, MESD, HAPSTR1, VPS50, SEC61A1, SLC10A7, HIP1, TULP4, HLTF, AFF4, WDR25, COPA, PAM, TRAPPC11, BANF1, ACTR3B, PPM1H, CAND1, RASGEF1B, FSCN1, EPN2, COL4A5, L1CAM, CEP104, SLC39A14, PTPRN2, PHF21A, HIPK3, SORCS3, ARK2C, SMARCA5, HNRNPA3, BRD2, ZNF331, HSD17B12, PARP8, PDSS2, HES4, STMN4, FMO4, RPS27A, GSK3B, CCND2, RANBP9, SART1, POLR2E, FBXO28, TRAM2, API5, SVIL, KATNAL1, SHROOM3, FDPS, IFI44L, ARL5B, TENM1, OST4, RIMBP2, ZFYVE1, DPF3, VPS8, EMSY, WIPF3, MARCKSL1, SEMA6A, KDM5B, ZMYM4, ATP6V0D1, TC2N, TTC17, CSGALNACT2, ACTR3, GABRG3, RANBP2, RBSN, KLHDC4, STAG1, TANGO6, RGS17, MAX, SLC43A2, ABCC9, PRPF40A, PNPLA8, URI1, SAMD4A, LMTK2, SEMA5B, STARD7, CRY1, C1QTNF4, MLF1, TTC39C, PTPRE, MAP3K13, NDC1, DENR, ELP3, EIF2S2, PRMT1, PHPT1, DGKB, ZNF608, ZNF146, NHS, SH3BGRL3, HECW2, MDGA2, DLG1, TAF1D, SCRN1, SDK1, SF3B2, CUEDC1, ARFGAP3, URB1, RHOA, REST, CCDC85B, TENT2, TCF3, EPB41L3, PRIM2, HMGB1, ILRUN, UQCRQ, LRP8, TBCD, SDC3, GNL1, SAFB2, LMNA, RAP2A, CARS1, RPS24, GTF3C1, BAZ1B, NOX4, HECW1, XPO6, GSTP1, CNIH1, TSPAN3, GALNT1, PKN1, UNK, AQR, MSMO1, FOCAD, TRIM52, PTPN13, FBXL13, PSMD2, NRDC, IFIT2, EFL1, RPS12, RNF111, FBXL2, PKIA, USP48, RBFOX2, NRGN, MAPK1IP1L, LONRF1, TTYH3, RPL19, CEP57, RAB8B, DIPK2A, KHDRBS1, STX5, RAB14, KRAS, EIF2AK2, WASHC2C, WDR27, RPL32, CORO1C, MLLT1, SGCZ, DSEL, IARS1, ROBO1, PBRM1, USP9X, LAMP1, GLYR1, TPP2, IFI16, RAD23B, ETV1, TASP1, CAPRIN1, GOLIM4, SAP30BP, HMGN1, TSPYL2, PDCD5, ASAP2, PLD3, KIF5B, VMP1, SLC44A5, PLCL2, ZNF385D, HNRNPA2B1, RLIM, SYNE2, PGAP1, APEX1, AGPAT4, WWP1, EP400, GALNT2, ANXA1, IGF1R, WWTR1, VAV2, SKP1, EFNB2, LINGO2, AVL9, SYT11, C5orf24, SEMA5A, CEBPD, COMMD6, STK3, NPTX2, DGKI, ADAM17, PSIP1, RETREG1, AP2S1, NUDT21, DACT1, SUPT5H, SCFD2, LRP10, PXDN, CNBP, MAFG, ZNF345, ICE1, CHIC2, MAP4K4, FOXJ3, KLF12, RAB11A, PEAK1, PARG, TMEM87A, SMG1, ELAVL3, CEP83, COL4A1, UQCRB, TNC, VPS37B, OFD1, NPAS3, ATP6V0A1, ROR1, RSF1, SAE1, MANBA, TRIM9, FIGN, PLEKHG4B, CDK12, AFAP1, TMTC2, LHFPL3, NRP2, RAB7A, RPS28, ARB2A, SEC62, DNM1, DPP6, CHD1, CCDC59, COX6B1, SLC16A6, SETBP1, NIBAN1, SMG6, DYNC2H1, SERF2, TESC, ZCCHC7, MAP3K14, RAF1, RNF130, NRAS, ABCC4, CCDC14, BCAT1, BTBD8, CSMD1, DLG2, NPNT, YWHAB, TFRC, USP14, HNRNPD, RAPH1, CLMB, SRPK2, WBP4, ACVR1, FBXO16, POLR1D, ZBTB10, TNPO1, UNC5D, ROBO2, PTN, UBE3C, FBXO11, WSB1, TSPAN13, FOXK2, LRRN1, COA1, ATP6AP2, SP3, TANC1, UHRF2, NEK6, TVP23A, VIM, UBE2D3, DCLK1, DCC, PAK2, PRKDC, TXNL1, TLK1, PRELID1, RAD21, B2M, USP22, ZSCAN18, RPS2, EIF4A1, FER, SLTM, CREB1, FAM13B, SH3GL2, DYRK1A, BRK1, CEPT1, SLC16A9, LRRC58, IRF2BPL, ATP6V1H, BLVRB, SLC25A3, MACROH2A1, DBX2, RRAGB, TUFM, AGBL4, NEGR1, HIBCH, NLGN4X, TCERG1, RPL35, C10orf90, HERPUD1, ABCA5, TCEA1, GBE1, MARCKS, RNF138, ANKRD50, EHMT2, DYRK3, HS6ST3, CD63, ELOVL2, REEP5, EXOC6, ANKRD10, YBX3, TLN2, FAM171A2, CSMD2, FAM13A, RPL10A, STIP1, THBS2, MAST2, LARP4, RPS27, TM2D3, TNFRSF19, SRP54, RASGRP1, FCHSD2, NFX1, LAPTM4A, WDR45B, SH3RF3, PRRC2B, EPS8, GJC1, GFPT1, CDYL, PCID2, HSPA9, PAPOLA, VIRMA, CLCN6, DCP1A, SORCS1, DENND2A, RHEB, AFF3, HSPE1, HAP1, UGCG, SMC5, CSPG5, SHLD2, AK3, MLH1, APOO, CERT1, KHDRBS3, TMSB4X, PTP4A1, LRPPRC, HOPX, FAF1, HUWE1, ZFP36L2, MYO3A, SLC1A4, RNF152, PPIA, PRPF3, ST8SIA1, TAFA2, TSPAN5, CLCN5, NUDCD3, PRELID2, SQSTM1, PEPD, USP12, ABHD3, GAB2, PSMA1, INO80, CALD1, CMSS1, DPYSL3, BRD4, ZNF274, SEM1, RAI14, PDIA3, ALDH3A2, ADCY1, C1orf122, BABAM2, PRMT7, SMPD3, ELF1, TIPARP, RGS22, PCSK1N, MAPT, APP, JAM3, ANKIB1, UPF3A, EPN1, PTPN12, PLD5, DHX9, PACRG, PINK1, SCAI, HNRNPU, NSF, IP6K1, TOX, SELENOW, IP6K2, PAWR, AOPEP, CLIC4, PKD2, CLTC, LDAH, ATP5MF, PMEPA1, CCNH, SELENOT, ZNF83, SLC38A1, DDX46, ITGB1BP1, BPNT2, CPT1A, H2AC6, SLC25A4, KMT5B, CDKAL1, ETF1, SHISA9, RPS6KA6, DNAH14, NREP, AHSA1, CDK5RAP2, DENND5A, HS3ST2, UGP2, ATP5PF, DYNC1I2, ID2, SPRY2, NCOA6, INTS7, SNTB1, PDE9A, AKAP6, NT5C, METTL16, TASOR2, TMEM132A, EPB41L4A, PGRMC1, ITGA6, SULT4A1, ARID4B, SHOC1, WDR41, MRC2, NSD3, FAM120B, CFAP54, SEPHS2, CCDC175, AHCYL2, RHBDD1, UVRAG, ARCN1, GLDC, DYNLL2, PLAGL1, TERF2IP, SPRING1, RPS25, ABL1, YEATS2, CSTF3, PTPRZ1, CA3, KIAA1549, GLOD4, NPEPPS, LYRM4, NUS1, NAMPT, COL4A6, TXNRD1, GNA12, SLC25A21, RPL13, NEK10, FTH1, IGF2BP2, HYCC2, CCDC57, DIAPH2, CNGA3, PKP4, ADAMTS9, HSD17B14, PDE4B, PTPRM, AR, UTP20, LMO4, CPNE8, AKAP9, WASF2, OSTM1, JAKMIP2, OPCML, XYLT1, NTNG1, FARSB, CECR2, SND1, PPIP5K1, ARPP21, CCNT2, PNRC1, CDC42EP3, PAK3, NOS1AP, UBE3D, ZNF704, EIF3J, DDIT3, UTP14C, F3, EI24, GRIK1, SMARCC1, ARHGAP17, GAD1, OXSR1, STK39, CDV3, FRMD3, NLRC5, STAT3, TCF12, SF3B1, WDR19, RPL18, LSM3, CPVL, PDZD2, SEC61G, VAPB, SUSD1, YARS1, GLMN, RNF180, RPSA, RNF6, MCTP1, BRINP3, ELP4, CUL3, NCOA3, KIAA1549L, NME7, SAT1, SCN1A, CSE1L, PCDH11Y, MPC1, PMP2, ETNK1, ANO6, TRPM7, TARS1, NUP58, BMAL2, AP2B1, CELF4, PFN1, MRPS25, EIF4A2, PRTG, IDI1, ARHGDIA, SMC4, THUMPD2, CLPTM1L, FLOT1, EPG5, ICA1, NDUFB1, BACE2, RPL37A, ACSL3, SEMA3C, NENF, TMEM164, KCNH7, OLFM2, NDFIP1, LARS2, CELSR1, UBE2E2, SUGT1, RTN4, AGPAT5, VAPA, LPAR1, RASAL2, TAF1, TTLL7, ELP1, SARAF, NPM1, GABBR2, ZNF326, MCU, KLHL25, HNRNPUL1, PDGFD, MAGED1, RPS23, VPS35L, NPAT, HECTD4, NTN1, ANK3, FOXN3, YWHAG, RAB2A, DNAH6, TCF20, DYNC1LI2, ARL15, PLXDC2, DNAJB1, GPATCH2L, ZSCAN30, LCORL, ZNF263, TAGLN3, SPOCK2, GRIP1, MRTFB, TCF25, HDAC2, PPP6R3, UBN1, AARS1, AK2, GNB4, FARS2, XPO1, LTBP1, CLIP2, DOCK8, YJU2B, EEA1, SPCS2, S100A6, PELI2, RFX3, HACD3, PTPRT, ZFAND3, ATXN1, PIGF, EZH2, PLCE1, SNTG1, CHM, PARP14, BHLHE22, PDZD8, DIS3, RFX4, MAPK6, USPL1, ZCCHC17, SLC4A7, PTPRD, RNFT2, FXR1, TMEM163, TBC1D19, SPRED2, HLA-A, IMMP2L, SEC63, ZC2HC1A, PRR16, ZFX, HIVEP2, ATP5F1B, THOC5, CHN1, CNOT1, HSPD1, FSTL5, WIPF1, FSD1L, CCSAP, WDR43, SBNO2, SPEN, MEF2C, RTN3, COX7B, AIM2, STXBP1, PLEKHA5, ST6GAL2, GRIA3, RPL26, EDNRA, EPHA3, SLIT2, KIRREL3, ST6GALNAC5, UBE2B, NOVA1, PAXIP1, BMPR2, METAP1D, BZW1, ADAMTS3, FKTN, ATCAY, RALGAPA1, FRA10AC1, LIMS1, FAU, MTCH1, RGS16, PTRH2, SMARCA1, KIF26B, NUP160, FXYD7, RALGAPA2, EDRF1, ZNF516, MSH2, LDB2, HSPA4, UBASH3B, DLGAP1, NUP153, THADA, TMEM131, RAB3GAP2, NF1, PARP9, FYTTD1, G2E3, MLF2, SKI, NSUN7, ARID5B, LHX2, NBEA, PARP4, WTAP, SLX4IP, VTA1, ALS2, HDGFL3, MAML3, PKN2, UBR1, ATAD1, SCFD1, AGAP1, DOP1A, TMF1, BACH2, PAFAH1B1, CORO2B, GPBP1, PAIP1, ZEB1, RPL24, SEL1L, PPP2R2D, ETV6, SELENOK, CUL2, CANX, PAXBP1, DIAPH1, PPP3CA, TBC1D15, POLK, GATAD2B, SEC22A, TTC28, CALM3, ADGRG1, RO60, RIMKLB, WSB2, FAT4, ZFYVE26, MRPL33, VEPH1, PCDH11X, LEPROTL1, HGF, EVA1C, ACADL, PLEKHG1, CHLSN, PKNOX2, INPP5F, TSPAN18, NFIL3, TGFB1, EP300, SQLE, STX8, SULF1, YWHAH, NXPH1, KLHL42, LRRTM3, TIMP2, HYDIN, LDLR, C8orf33, GPR137C, MSRA, FILIP1L, WASHC2A, MALRD1, MDM2, DSTN, FGFR1, RPL28, FBXW8, GABRB3, SPPL3, RNF187, FNBP4, OLA1, AKAP13, UBE2E1, TOMM20, DHX40, SOCS7, ID3, JUN, RAD51B, ATP5ME, ATP5F1E, GULP1, NBPF1, BPTF, KAZN, PDE1C, ZNF431, CHI3L1, VKORC1L1, QKI, SNX13, MDH1, DOK5, RAC1, TBCB, CNOT6, WARS1, FUS, CAP1, NHLRC3, TAF15, VPS54, NUDT4, KIAA0586, FGF13, ATP5MJ, FABP5, ASAP1, RPS5, PHACTR1, CDKN2D, MNAT1, ATP11A, UBE2O, ANXA2, METTL8, ANOS1, FOXP1, APOLD1, PEA15, PPP1CB, SIAH1, FRMPD3, RNGTT, PDE3A, IQGAP2, NR2F1, RPL23, ZNF316, DDX10, AMBRA1, SYTL2, CDH13, REEP1, LRIG2, BDP1, ANKRD17, LMO3, GRIN2A, EHBP1, EEF1D, EEF1A2, MERTK, CA2, DIP2C, NLGN4Y, HNRNPH3, SEPTIN11, IGSF3, BMP2K, C2CD5, KCNK10, KANSL1, MAPK8, KMT2A, SMAD9, BOD1L1, CREB5, PDIA4, FAM110B, ALDH1A2, TMTC3, B3GLCT, ORC4, SCOC, SIPA1L3, CNKSR3, ADK, RNF150, ADAMTS12, SYF2, CACNB4, GPR156, E2F5, CEP170, RBM25, ATP6V1A, CC2D2A, MDK, MFHAS1, BTAF1, LARS1, BCL2L13, CAMK4, TRERF1, CNTNAP2, TSC1, STOX2, CBLB, OS9, SLC7A5, TRIM28, RUFY3, LRIG1, ACTN1, AKIRIN2, SCARA3, FTL, SRRM1, YWHAZ, CA12, NLGN1, IFT43, TMEM9B, ARL6IP4, MORC3, ZNF106, LAGE3, SLC38A6, PHKB, HOMER1, IGF2BP3, CYRIB, CCDC18, PLXNB2, PUM2, GOLGA4, PPIP5K2, SORBS1, PALS1, ANKRD30BL, ZNF148, MCC, HIC2, DYNLL1, DYNC1H1, DISC1, MTDH, CDIN1, QTMAN, ARF1, EGF, ARFGEF2, DHX29, CAB39, SCAF8, EPB41L5, RUNDC3B, MOSMO, VAT1L, RERE, CSRNP3, PCBD2, TNFRSF1A, TBCA, SHC3, OSBPL8, NUP93, SPP1, TFB1M, TFPI, HNRNPA0, ADGRL2, MED10, SMCHD1, MKNK2, DNAJC10, SNTG2, NNAT, SCN8A, SOX4, SV2A, SDAD1, RPS8, DHRS7, ORC2, PTGFRN, LONP1, NCKAP5, ILDR2, MYEF2, PRRC2A, MARK1, SCN3A, PHTF2, SEZ6L2, SLC2A3, HSF2, ICE2, SLIRP, EEF1A1, ATP5PB, MEAF6, ATP5MK, MAGI3, WDR47, THRAP3, BAZ2B, DDX3Y, RYBP, CCNL1, CHST9, TRIO, ANGPT2, VDAC3, SSU72, NSD1, DTWD1, PDS5A, CABIN1, LUC7L3, ITGA2, CTNNB1, KLHL13, DGKD, ZNF532, TLK2, CMIP, CUX1, GLUD1, EEFSEC, CTNNA3, ACTN4, HMGCR, KIAA0825, SMAD1, TBL1XR1, CHL1, LYST, NFE2L1, GLIS3, NDUFB8, ATF3, RPS19BP1, CDKL2, NDUFAF2, R3HDM1, NSD2, EXT1, ANXA6, TRIM24, THRA, SERINC1, UBAP2L, AP3B1, MAP3K20, ABCA1, UTRN, RABGAP1L, IL33, TMEM131L, ARRDC3, ACTN2, ERLIN1, BCL7C, SUPT3H, IGFBP7, DAG1, SPATS2, NDUFS2, NDUFC2, CASK, PIP5K1A, POMP, PPWD1, CHD4, HMGCS1, PRKAA2, SSTR2, CCNI, PCMT1, KIAA1217, NBDY, NRBP1, RNPS1, ARF4, PPP2R2B, NSMCE2, TTC7B, NECTIN2, TACC2, ZNF430, STRBP, SOX6, EFEMP1, HSPA4L, HAPLN1, TP53BP1, FNDC3A, MAST4, NDUFB6, STUB1, PHYKPL, BCL7A, RFTN1, WHRN, ATM, HNRNPF, ST13, ASCC3, ZDHHC21, TTC27, PHF20, CLOCK, CLCN3, BRI3, HSPA8, TMEM67, ASXL3, HSPA1A, TMEM181, GLI2, GNG12, TGOLN2, UBXN1, RGMB, DNER, ADAMTS6, MRFAP1L1, MCL1, GALNT11, CTSB, RPL5, CREM, ZEB2, GPCPD1, MORN4, TYW3, GFM1, CENPP, COMT, PLPPR3, PTPRA, CHST11, RBM12B, NAP1L5, OGT, RPL36, MMUT, KMT2E, MAP1B, SNN, ATP5MG, FAM168B, SNCAIP, HECTD1, NRXN3, PSMB5, IPO9, ABCB7, MAP2, FOS, DACH1, MRTFA, NLRP1, WIPI2, RPL11, CAMSAP1, ABTB2, ARMCX3, MAZ, DPYD, RAPGEF1, ADRM1, STAT5B, FKBP10, LASP1, RPS4Y1, SBNO1, SLC9B2, SSR4, DPYSL5, RPLP2, ATP5MC2, FOXG1, GAB1, ENAH, FNDC3B, CHCHD6, EIF2S1, GTF2H1, KPNB1, NINJ2, RNH1, TRIM27, NFIA, VCAN, DHX36, WNT5B, TMED5, PID1, TFCP2, PRKCSH, STAM, TRMT11, ARHGAP42, SAT2, HEATR1, ATP5F1D, SCYL2, MEIS2, GALNTL6, MFSD1, KIAA1328, DBI, CAP2, DUSP8, ZDHHC15, RBMX, CCDC112, U2SURP, UST, ZNF44, RLF, EIF1, NBPF11, DHX15, RABAC1, CDC42SE2, ANKRD6, TOX3, YY1, KCNH8, MACO1, FNBP1L, ADAM23, CD44, APLP2, LIMD1, ME3, GUCY1A2, ATP6V0B, SLC4A10, TMEM59, TTLL5, TBC1D22B, EPHA5, CALR, STRN3, RGS12, TMEM178B, GRID2, UNC80, RANBP17, MICU1, BBS9, RIPOR3, SNX8, KLF6, PLXNC1, POLDIP2, SS18L1, SLC7A11, ANGPTL2, SENP7, SEZ6L, GPATCH2, SORBS2, ZNF337, DIP2A, ADGRV1, L3MBTL4, MMP14, AZIN2, CLMP, EML1, HPCAL1, HDAC5, NCALD, EIF3F, MYO16, PPP1R14B, BOD1, DDX6, ATXN7L1, FANCC, COL11A1, CAMLG, COX5A, SOD1, DACH2, BASP1, ILF3, ATP8B1, PHACTR4, IRS2, BEX4, ELOC, DCAF1, KPNA5, SRGAP2B, HNRNPH1, LHFPL2, UGGT2, OSBPL3, FBXL7, CCDC90B, FANCL, SPSB1, NOTCH2, NAA35, ANKUB1, HSBP1, DOCK11, CBX5, ENSA, RHBDL2, DICER1, CWC15, VPS41, GDA, GPR137B, CFL1, KLHL4, RPS15, HDAC9, KLHL22, CCNY, PIK3CB, EXOC4, OSBPL9, AVIL, AMDHD2, LPIN2, TUBB4B, UBE2V2, RC3H1, PTMA, COLEC12, SSBP2, EEF2, JPH1, RAB1A, FBXW7, GNPTAB, HNRNPC, SEL1L3, KCND2, APBA2, GMDS, CTTNBP2NL, HSPA5, TUBA1B, AAK1, LHFPL6, LARP7, ADGRB3, PNMA1, EVL, H3-3B, GEM, ZMAT2, XKR6, MTHFD1L, CADPS, SPIRE1, POU2F2, MED4, MGA, ATP2A2, RPS6KC1, DMD, GABRG2, SDCBP, CNTN5, TUSC3, MAN1C1, FKBP4, RPL3, GBF1, AKAP7, PTMS, IRAK2, GTF3C4, ARL6IP5, MAML2, VEZT, GNB1, RPL6, EEPD1, MEST, TET1, NDUFB7, VPS13B, USP32, PARD3B, B3GALT5, FAF2, CDKL3, FAM20C, RNMT, FUBP3, APBB2, ACBD6, CDC14B, ZNF14, GALNT17, TTC3, CDH8, UBA1, DPY19L1, RCN2, EIF4G1, UBC, C11orf58, UQCR11, SPDYE3, GRK5, GAPDH, LAMC1, PTEN, F2R, PAG1, ASNSD1, BIRC6, HNRNPDL, PCNP, GADD45A, HADHA, ATF7IP2, RARS2, SBF2, PPARD, BCHE, SPG7, CELF1, MCUB, GRAMD1B, CDK14, KHSRP, INPP1, KMT2C, AFG2A, PRMT2, SEC24D, SEC31A, MEX3C, APC, ARHGAP12, RNLS, KCNT2, SIPA1L2, ATF7IP, RPS19, PSMC2, NDUFA1, RRAGD, PDPN, SRGAP2, GRB14, CDH6, SPART, ARSG, POM121, GABARAPL2, SNX4, ZNF814, PTPRK, ZNF407, UBE2H, ESF1, MDH2, C5orf15, CA13, PPP4R3B, DPY19L2, IGF2R, SECISBP2, MTREX, CRISPLD1, EPRS1, CCDC80, NEXMIF, EIF2S3, TMEM132D, FAM3C, ZBTB37, WDR59, SACM1L, SLC35F1, PRDX5, FAM135A, CBX1, ENOSF1, TEX10, CRLS1, WDR35, TUBA1A, INVS, MBD5, NT5C3A
